Paper: PMC12521615
Gene lists read by software from the paper's tables and supplementary files (Rummagene). Names were converted to human gene symbols, whatever the organism studied; row order is not kept.

Column: PRO-34-e70317-s008.xlsx-S4_-_PhosphoSitePlus_-_cSrc-GENE
Genes (151): CXCL11 SNCG UBE2N IFI16 FES NOD1 SIRPA RAC3 RELB RAC1 SOCS1 EIF1 TOLLIP CAPN2 GNB1 PFKFB3 MCL1 CDKN1A PTPN6 HDAC5 SIGLEC1 CSK CAPN1 BCAR1 NIBAN2 VAV2 OAS3 SLC45A3 HPCAL1 CDC42 IRF1 IFIT2 OASL IL13RA1 IFIH1 MMP14 RIPK2 UBE2R2 PML TNFAIP3 ENPP2 BAIAP2 TWIST1 CYBB ARRB1 NCOR2 IRAK1 LUM AGRN GNB2 RIOK1 CTTN UBE2E1 UBE2G1 NFKB2 UBE2O CSF1R RPS6KA4 MUC1 FCER1G SHC1 HLA-B FAS ICAM1 FTH1 THBS1 CCRL2 RGS5 TLR5 HLA-E RRAS PTPRC SLC9A3 FOS TNFRSF14 PECAM1 CDC34 HDAC7 LGALS3 DNMT1 MX1 STAT2 CARD9 PTPN11 PTGS1 BIRC6 FCAR EFHD2 IKBKG MYD88 DGKQ INF2 ITGA2B PLXNB2 NOD2 PYCARD MX2 INPPL1 CEBPB MKNK1 NOTCH1 IFI44 HLA-C LCP2 MAFG UBD IFIT3 TPM1 PRMT2 TRAF6 ITGA5 KPNB1 CD34 ITGA8 G6PD TPM3 ROCK2 ABL1 FADD ARHGDIA ITGAM LY96 CD3E GDI1 MAPKAPK2 CYP19A1 CASP10 CSF3R ABCC3 TGM1 CCL22 SLC9A1 SOCS3 TGFB1 GBP1 FER UNC93B1 HRAS CTSZ PRKCD HLA-A ALOX5 TPM4 EIF2AK2 TAGLN NFAT5 CCN2 FZR1 RELA DENR GYS1

Column: PRO-34-e70317-s008.xlsx-S4_-_PhosphoSitePlus_-_cSrc-PROTEIN
Genes (129): TAGLN ROCK2 CD3E UBE2R2 FADD HLA-E DNMT1 TGFB1 EFHD2 NCOR2 TGM1 CYBB PTPN6 TWIST1 GDI1 MAFG HDAC5 GBP1 CDC34 HLA-C CYP19A1 CASP10 IRAK1 CCRL2 FAS LUM MYD88 TPM1 FCER1G SIGLEC1 IFI44 TLR5 CCL22 FZR1 PYCARD PLXNB2 DGKQ UBE2N HPCAL1 HLA-A CD34 SHC1 RIPK2 ENPP2 CTSZ TNFRSF14 HDAC7 RAC1 BIRC6 G6PD NOD1 LY96 IFIH1 CXCL11 UBE2E1 OASL MAPKAPK2 FCAR LCP2 CSF1R CCN2 VAV2 IRF1 RAC3 MX1 INF2 LGALS3 HLA-B PECAM1 TOLLIP TRAF6 SLC9A3 THBS1 DENR SOCS1 IKBKG ITGA2B ITGA5 TPM3 SLC9A1 EIF1 PTPRC ARRB1 CAPN2 ITGAM CSF3R TPM4 RIOK1 PML CAPN1 IFIT2 KPNB1 SLC45A3 ITGA8 UBE2O SOCS3 OAS3 ICAM1 GYS1 PRKCD CARD9 CSK MUC1 PRMT2 STAT2 CDC42 AGRN RPS6KA4 BCAR1 NOD2 RELB MX2 UNC93B1 MCL1 CEBPB NFAT5 UBD SNCG ABCC3 TNFAIP3 NIBAN2 SIRPA IFIT3 MMP14 UBE2G1 IFI16 RGS5 PFKFB3 EIF2AK2

Column: PRO-34-e70317-s008.xlsx-S4_-_PhosphoSitePlus_-_Fyn-GENE
Genes (126): SLA BACH2 PDGFRB NFATC2 ICAM1 CD3E PPARG TNIK PIK3CD NFAT5 DNMT1 TIGIT SH2B3 GNAI2 CLEC2B IL10RA ABCE1 CD96 FCER1G LCP2 RHOG PRKCQ SH3YL1 CD48 CD28 IL2RG SLAMF6 CD44 GIMAP6 P2RY8 ADA HCLS1 CTSS GAS7 MAP4K1 TYROBP SLAMF7 SIGIRR CD247 CXCR4 IL7R RIOK1 STAT4 CD3G FMNL3 TRAF3IP3 PEA15 PTPN22 SH3KBP1 JAK1 LAPTM5 ANXA5 ADD3 PTPN12 TMEM204 LCK VIM GIMAP4 TGFB1 FCRL3 APBB1IP CCR5 EIF1 NFATC3 FLI1 SH2D1A AGPAT4 CD47 TXK HCK ITGA4 MYO1F IRF8 LYN ADGRE5 CCR2 CD7 CD3D PECAM1 IL2RB IKZF3 RBPJ BIN1 ETS1 NR3C1 SATB1 DENR TCF4 DGKA TECPR1 SELL LEF1 MAP4K4 ICAM2 STK10 TBX21 ATM ITK TCF7 S1PR1 CD5 CYBB ITGB2 CCR7 THEMIS2 GIMAP7 CD86 JAK3 GZMK SH2D2A PYHIN1 BIRC6 PTPRC ICOS AKT3 ZAP70 IRF4 ITGAL HEG1 NFATC1 IKZF1 PRKCB CBLB GIMAP5 NFKB1 KLRF1

Column: PRO-34-e70317-s008.xlsx-S4_-_PhosphoSitePlus_-_Fyn-PROTEIN
Genes (110): FCER1G LAPTM5 BIRC6 TMEM204 TGFB1 PTPRC BACH2 ADD3 CD3D FCRL3 CD96 NFATC2 GIMAP4 DENR BIN1 CXCR4 ATM DGKA SH2B3 TECPR1 HEG1 LCP2 NFATC3 TNIK PTPN12 PYHIN1 TCF4 RIOK1 MYO1F PPARG IRF4 IL2RG EIF1 ANXA5 SH3YL1 PIK3CD NFATC1 TCF7 ICAM2 CD7 ICAM1 TRAF3IP3 TIGIT ITGB2 CD44 CCR7 RHOG TBX21 JAK1 STAT4 SLAMF6 CD3E LYN SLAMF7 MAP4K1 CBLB ITK LEF1 CYBB APBB1IP PRKCB GIMAP7 GIMAP6 TXK FMNL3 DNMT1 CD5 IL7R S1PR1 SH3KBP1 PECAM1 STK10 FLI1 ADA ABCE1 ITGAL ICOS CLEC2B IRF8 SH2D1A RBPJ NFAT5 PDGFRB GZMK CCR2 GIMAP5 JAK3 AGPAT4 GAS7 KLRF1 ZAP70 MAP4K4 TYROBP PTPN22 CD247 CCR5 THEMIS2 ITGA4 CTSS SELL SIGIRR CD3G SATB1 CD86 IL10RA P2RY8 CD28 IL2RB PEA15 CD48

Column: PRO-34-e70317-s008.xlsx-S4_-_PhosphoSitePlus_-_Lyn-GENE
Genes (332): S100A8 MXD1 CD84 TAGAP PILRA MYD88 SIGLEC10 RGS2 THEMIS2 SERPINB1 CD83 HLA-B GRB2 CORO1A ACTR2 ITGAL ARL11 UBD CLIC1 PTPN12 IRF1 CSF2RA MAP3K5 PTPRC GLIPR2 PIK3AP1 MSN LILRB1 RALB HCK NFKBIE EP300 DENR RNASE2 CTSH OASL RGS19 VSIR GNB1 MKNK1 LAIR1 IFIH1 MEF2C CTSZ SELL ARHGAP15 UBE2E1 HCST ICAM1 FES PIK3CG PTK6 LAPTM5 ICAM3 NMI PSMB10 CD44 NFKBIA LMNB1 DOK2 AOAH CHST15 GNB4 DOK3 CD86 RASGRP4 LYZ IL2RG NFKB1 DOCK2 FCER1G PYCARD LYST CYBA IL7R SAT1 HSH2D RIPOR2 VASP PTPN6 CD3E BIN2 SH2B3 UBE2O RAB31 HERC5 IRF8 PELI1 RHBDF2 PTPN18 PIK3CD NIBAN1 CD247 PLXNC1 LGALS9 LCK RAC1 FAS STAT1 PECAM1 FCGR3A RHOG MARCO HSPA6 SLA LITAF KPNB1 HLA-DMB JAML PLBD1 MAP3K8 SAMD9L FLI1 ARHGAP9 SLC11A1 TAGLN2 NCF1 WAS HVCN1 UBE2S CD300LF LY96 ZYX ACSL1 IRF5 MCL1 IFNGR1 ETS2 PLEK NOD2 S100A11 CD300LD SKAP2 RELB SIGLEC5 MS4A6A CMTM6 RAB11FIP1 ETV6 GMFG CTSC PAK2 HLA-E PARVG IRAK3 CSK NAMPT HCLS1 AIF1 HLA-A EFHD2 BAZ1A FYB1 PSMB8 IL6R TAP1 CASP5 SLAMF1 APBB1IP UBE2L3 UBE2G1 WDFY4 HLA-DPA1 ADAM8 CXorf38 LCP1 PRKCD ARPC1B FCGR2A HLA-F MMP9 P2RX1 MX2 AGO2 RBPJ CD300A SLC15A4 FPR1 DAPP1 SNX10 SOCS1 NFAT5 AKAP13 CD79A RBM47 IFITM2 SRMS FPR2 MPEG1 ASAP1 UBE2R2 MYO1F ARHGAP25 CD37 CTSS ADGRE2 CEBPB CSF1R SDCBP RIOK3 CCR5 RAC3 EIF2AK2 IGSF6 GIMAP4 STAT3 OSTF1 PSTPIP2 CD79B LAT2 IL17RA SIRPA FER GBP1 ITGB2 LCP2 SP140 TYROBP VAV1 ITGAM CYTH1 FTH1 CCR2 BTK BASP1 RIN3 SOD2 LST1 ARHGAP30 LILRB2 GMIP PPBP TNFAIP3 NCKAP1L FYN FGR PLCG2 BANK1 CST7 INPP5D COTL1 CD48 STK10 HAVCR2 SAMHD1 MNDA SLAMF6 LILRB3 B2M TLR1 CCR1 IL4R SP100 TLR4 ALOX5 CCRL2 MX1 GNAI2 SYK SWAP70 CFLAR ARRB2 TRAF3IP3 TNFSF13 CD300LB CD244 CCR7 BID REL PLAUR CYB5R4 UNC93B1 CXCR4 RCSD1 HLA-C DOCK8 CAP1 CD19 WDR6 GPSM3 PSME2 CIITA PTPN7 ARHGDIB IL13RA1 IL10RA CSF3R KLHL6 TLR2 TGFBR2 RPS6KA1 PTPRE FERMT3 CYBB IL16 RIPK2 IFIT2 PAG1 PTPN22 UBE2N MYH9 SIGLEC9 IL1B IFIT3 IGF2R CYTH4 TNFRSF1A CD82 FGD3 FCGR2B PRMT2IP BIRC6 NCF2 IL2RB KYNU BCL6 B4GALT5 SLAMF7 IFNAR2 CSF2RB BIRC3 PRKCB PTPN11 LILRA4 IQGAP1 RGS18 ADGRE5 TNFAIP2 IKZF1 FCAR DNMT1 IL18

Column: PRO-34-e70317-s008.xlsx-S4_-_PhosphoSitePlus_-_Lyn-PROTEIN
Genes (277): RIPOR2 REL ACSL1 ARHGAP9 SIRPA RGS2 AOAH LYZ STAT1 CD86 CD3E PELI1 FCAR UBE2E1 CD44 SP100 FCGR2A IFNGR1 BANK1 CXorf38 SELL TAP1 CTSC PSMB10 CD84 CCR7 DOCK8 RASGRP4 SKAP2 NFAT5 RALB WDR6 PIK3CD S100A11 CCRL2 RIOK3 CSF2RB CXCR4 NOD2 HLA-DMB PSTPIP2 FAS BIRC6 JAML MMP9 FPR1 TYROBP B4GALT5 SERPINB1 TNFAIP3 NCKAP1L ADGRE2 CD79B FCER1G NIBAN1 RGS19 RAC3 KLHL6 CD37 IL4R TNFRSF1A LCP2 HCST CYBA IL17RA KYNU EIF2AK2 SWAP70 FLI1 IL2RG SH2B3 SAMD9L PSME2 CD300LD SRMS RIN3 S100A8 CD300LF MAP3K5 OSTF1 BDP1 PTPN22 CLIC1 PLCG2 LILRB3 FCGR2B IFITM2 ARHGAP30 CD48 P2RX1 HSPA6 SLAMF1 TNFAIP2 SLC11A1 DAPP1 ARRB2 COTL1 BID CTSH NCF1 HLA-E FYB1 ARPC1B CASP5 RHBDF2 HERC5 LY96 PRMT2IP GMIP GRB2 RIPK2 FPR2 PTPRE SLAMF7 BIN2 IL7R RBM47 ASAP1 PLBD1 CSF1R NAMPT PTPRC IGF2R PARVG TLR1 SLC15A4 IFNAR2 CD244 IRF5 UBD VSIR CD247 RAB31 SIGLEC5 LILRB1 BASP1 ARHGAP25 DOK2 TRAF3IP3 MX2 HLA-F PRKCB RAC1 RNASE2 PSMB8 KPNB1 LYST IFIT3 CEBPB GLIPR2 STK10 PAK2 CIITA IL18 PTPN12 ADAM8 TLR4 TGFBR2 LST1 ITGAM HSH2D OASL CMTM6 LGALS9 AGO2 PECAM1 MYO1F CD83 RELB SNX10 UBE2R2 HLA-A PPBP IL10RA ARHGAP15 ITGAL IRAK3 IFIH1 CAP1 HLA-C ICAM1 VASP MS4A6A WDFY4 UBE2N MX1 MCL1 LILRB2 PIK3CG CST7 DNMT1 RHOG IRF1 GBP1 B2M TAGLN2 SP140 PYCARD UBE2G1 PILRA AKAP13 ITGB2 ARL11 TNFSF13 IL2RB FGD3 IRF8 MARCO FCGR3A RAB11FIP1 RGS18 SOD2 SLAMF6 PLXNC1 BAZ1A SAMHD1 RBPJ MNDA UBE2L3 UBE2O PRKCD LILRA4 HLA-DPA1 IL16 THEMIS2 APBB1IP CCR1 MYH9 HVCN1 INPP5D EFHD2 LAT2 CHST15 STAT3 CD19 UBE2S SAT1 FGR DENR SOCS1 UNC93B1 TAGAP PLEK HLA-B AIF1 ICAM3 LAIR1 EP300 CSK DOK3 DOCK2 NMI CTSZ WAS CD300LB IL1B GIMAP4 MYD88 CTSS CYB5R4 CCR5 CD82 VAV1 CYBB LITAF PTPN6 IQGAP1 TLR2 CSF3R IFIT2 CCR2 LAPTM5 IGSF6 CFLAR GPSM3 MPEG1 IL6R

Column: PRO-34-e70317-s008.xlsx-S4_-_PhosphoSitePlus_-_Grb2-GENE
Genes (208): FKBP4 INPPL1 CXCL12 SNAP23 RPSA SIGLEC1 IFITM1 CD209 PAK2 ITGB2 VCAM1 CD36 TOLLIP CCR7 XRCC6 FUS GSK3B TALDO1 CTSS ARHGDIA FADD SDCBP PRMT1 TUBA1A DIAPH1 ITGAM H3C1 RPS19 PRKCD PLEK RPL30 RAP1A LYN EWSR1 RPS16 CXorf38 ARRB2 RPL35A GNAI2 ARPC1B LMNB1 VCP CTSZ IRF8 CLP1 TTYH2 SELL PSMB8 TYK2 GNB2 CTSD RPL3 PTPN1 CMTM6 CTSB IL7R DCAF7 OASL PTPN11 GNB4 ADAR HMGB3 NUDT21 TLR7 SHC1 CD79B RPLP0 STAT5A CDK9 TLE3 TGFBI MAP3K3 ITGAL PTPN6 IKZF1 CTSC BECN1 CD247 IRF5 FCAR ICOS ARF1 SF3B4 CSDE1 TPM4 HNRNPA2B1 ARL2BP RPL27 PAFAH1B1 CYTH1 VIM PGS1 PCMT1 FCER1G SEC23B PSME1 HMGB1 JAK1 ATP6V0D1 ANXA5 BTK EEF1D PTPN2 CAP1 CSRP1 STAT2 RAB2A IRF1 AP2A1 RHBDF2 CALR PGAM1 CFL1 IRAK1 CSF3R SNU13 SSH1 PRKCB RAB8B YWHAZ MYO1F TNFAIP3 CCT5 HLA-E HMGB4 RPS11 NRAS CAPN1 RAB7A CAMKK2 SYK PYCARD PTPRC ARF4 STAT3 HLA-A ARF6 ICAM2 MYO1E CDC42 RPS3 GABARAP CDKN1A RHOG PLAUR CDKN1B HNRNPK TLR6 HMGB2 YWHAB IL10RA RGS19 MAP3K5 AP1B1 PPP1CA STAT6 RAB10 RAB35 VPS33A VASP EIF4B MAP2K1 CSF1R CD86 NHERF1 CYBB IFNAR2 M6PR HIF1A TUBA1C FEN1 OTUD5 LCP2 RHOA POSTN NIN NUMB HSH2D CCR1 MYD88 YME1L1 EIF4A3 B2M NFKB2 GIT2 CAPNS1 ARPC5 PIM2 SOS2 PLIN3 IKBKG IL2RB TSG101 RELA EIF4H NFKBIA MAPKAPK2 RIPK2 RELB GNB1 MAP2K4 TNFRSF14 CCT8 PML ACTR2 PSMD11 STAT1 RALB

Column: PRO-34-e70317-s008.xlsx-S4_-_PhosphoSitePlus_-_Grb2-PROTEIN
Genes (169): MAP2K1 CTSD RPS19 IRF5 FKBP4 PAK2 PRKCB STAT6 ADAR STAT3 PSME1 HIF1A TLR7 OASL EIF4A3 IRF8 CSF3R VCP AP1B1 PTPRC TLE3 GABARAP RAB8B SSH1 STAT1 PGAM1 NIN HLA-A RHOG CAPN1 PTPN1 CYBB HMGB3 MAP3K5 IRAK1 SF3B4 TLR6 RPS11 M6PR IL10RA CTSB CCR7 RAB35 ARF4 CDK9 LYN RPL27 CAMKK2 RPL3 ARPC5 OTUD5 HMGB1 ITGB2 JAK1 EIF4H CD86 FCER1G IFITM1 CD36 IRF1 NHERF1 HMGB2 CTSC RIPK2 EIF4B HSH2D CCT5 HLA-E RPL35A TOLLIP POSTN TNFAIP3 ITGAL ICAM2 PRKCD HMGB4 B2M CCR1 CMTM6 RPS16 SEC23B NUDT21 ARF6 VPS33A PPP1CA SELL RELB VCAM1 RHOA MAP3K3 CSF1R IL7R LCP2 SNU13 NUMB YME1L1 TPM4 VASP TNFRSF14 TTYH2 ARRB2 CTSS CD79B PML EWSR1 FCAR ARPC1B MAPKAPK2 ICOS RPS3 RPSA RPL30 RHBDF2 EEF1D SNAP23 CXorf38 RPLP0 SHC1 SOS2 RAP1A MYO1F TUBA1A AP2A1 GSK3B SIGLEC1 FADD CAPNS1 CAP1 ARL2BP CLP1 CDC42 CSDE1 PSMD11 TSG101 RGS19 ANXA5 CSRP1 IFNAR2 RALB CCT8 PCMT1 PSMB8 MYO1E PTPN2 ARF1 CXCL12 CD209 IL2RB FEN1 PAFAH1B1 STAT5A TALDO1 ATP6V0D1 STAT2 PRMT1 MAP2K4 PGS1 TUBA1C RAB10 PYCARD MYD88 ITGAM CTSZ IKBKG PTPN6 DCAF7 CD247 PLEK GIT2

Column: PRO-34-e70317-s008.xlsx-S6_-_PTMVar_-_cSrc-GENE
Genes (56): RAC1 GNB1 G6PD PTGS1 PTPN11 VAV2 CARD9 TPM1 TIMP3 HRAS FAS BST2 CASP10 NFKB2 TPM3 CDC42 MYD88 IKBKG GDI1 GNB2 CD3E ITGA2B CCRL2 MMP14 MECP2 FES OAS1 CYBB SHC1 ROCK2 CSF1R HLA-C BCAR1 SLC9A1 PFKFB3 PRKCD ABL1 TLR5 CXCL11 CYP19A1 TGFB1 SIRPA CAPN1 RAC3 TGM1 HLA-A FER RAC2 LGALS3 EIF1 INPPL1 EIF2AK2 HLA-E ALOX5 HLA-B OAS3

Column: PRO-34-e70317-s008.xlsx-S6_-_PTMVar_-_cSrc-PROTEIN
Genes (45): EIF2AK2 HLA-A SHC1 MMP14 CSF1R FAS IKBKG CDC42 TPM3 CD3E LGALS3 RAC2 RAC3 TPM1 CXCL11 OAS3 RAC1 SLC9A1 TLR5 CASP10 CYBB G6PD SIRPA BCAR1 TGM1 OAS1 VAV2 CCRL2 TGFB1 PRKCD CAPN1 TIMP3 EIF1 HLA-B HLA-C MYD88 CYP19A1 BST2 MECP2 CARD9 GDI1 ITGA2B PFKFB3 ROCK2 HLA-E

Column: PRO-34-e70317-s008.xlsx-S6_-_PTMVar_-_Fyn-GENE
Genes (38): PSTPIP1 SH2D1A HCK LYN NR3C1 IL2RB IRF8 FCRL3 PDGFRB RAC2 ADA VIM SLAMF7 CD5 AKT3 LCK LEF1 TYROBP CD44 PTPN12 ITK ZAP70 CD3D APBB1IP ATM ICAM2 NFKB1 EIF1 HCLS1 FLI1 BIN1 GIMAP6 ITGB2 CD3E CCR5 TNIK CYBB TGFB1

Column: PRO-34-e70317-s008.xlsx-S6_-_PTMVar_-_Fyn-PROTEIN
Genes (31): CD3E ATM IL2RB ADA CD3D TNIK CD44 PSTPIP1 FLI1 RAC2 IRF8 FCRL3 PTPN12 CYBB CCR5 LEF1 TYROBP LYN SH2D1A APBB1IP SLAMF7 BIN1 ITK EIF1 CD5 TGFB1 PDGFRB ITGB2 ZAP70 GIMAP6 ICAM2

Column: PRO-34-e70317-s008.xlsx-S6_-_PTMVar_-_Lyn-GENE
Genes (94): BTK IRF8 RAC3 HLA-A PTPN12 MYD88 SAMD9L PTPN11 ARPC1B GNB4 ETV6 HCK EIF2AK2 CD19 IGF2R CYBB FAS FES OAS1 IFNAR2 STAT3 NFKB1 CCRL2 RAC2 SIRPA SERPINB1 BCL6 HLA-E HLA-DRB1 CLEC12A SLAMF7 SRMS IL1B CD3E ALOX5 PLCG2 IRAK3 PRKCD IFNGR1 MYH9 LCK LMNB1 SLC7A7 HCLS1 LCP1 DOCK2 CYTH1 CYBA HLA-DQB1 EP300 GRB2 HLA-B RIPOR2 TGFBR2 CTSC ITGB2 APBB1IP FYN RAC1 NAMPT RBM47 BST2 AGO2 WAS GNB1 PSTPIP2 IL2RB HLA-DPB1 FLI1 BIRC3 PSTPIP1 IL4R CSF1R DOK2 PLBD1 FER ADGRE2 MMP9 CD44 SKAP2 CCR5 PLAUR ICAM3 SYK HLA-C SAMHD1 NCF1 PIK3AP1 TREM1 NCF2 TYROBP CASP5 LITAF STAT1

Column: PRO-34-e70317-s008.xlsx-S6_-_PTMVar_-_Lyn-PROTEIN
Genes (72): HLA-DQB1 CD3E BST2 CSF1R PLBD1 IL2RB RBM47 APBB1IP SRMS CYBA AGO2 IFNGR1 CCR5 HLA-B SLC7A7 ICAM3 IL1B SKAP2 WAS DOK2 ARPC1B HLA-E CTSC PSTPIP2 STAT1 SLAMF7 MYD88 GRB2 CYBB TGFBR2 CCRL2 HLA-DPB1 PSTPIP1 HLA-DRB1 HLA-C OAS1 FAS CLEC12A EP300 RAC1 NCF1 CASP5 IRAK3 LITAF CD44 SERPINB1 ADGRE2 NAMPT PRKCD IFNAR2 PTPN12 SAMD9L MYH9 MMP9 SIRPA FLI1 CD19 RIPOR2 DOCK2 SAMHD1 RAC2 EIF2AK2 TYROBP HLA-A RAC3 IL4R IGF2R STAT3 PLCG2 IRF8 TREM1 ITGB2

Column: PRO-34-e70317-s008.xlsx-S6_-_PTMVar_-_Grb2-GENE
Genes (57): HNRNPA2B1 CTSC SYK CYTH1 FUS CAMKK2 RAB7A GNB4 TUBA1A PLAUR TTYH2 HMGB1 NRAS SHC1 RPL35A GNB1 GIT2 MECP2 PAFAH1B1 ADAR STAT1 PTPN11 RHOA ICAM2 YWHAZ MYD88 CDC42 PRKCD INPPL1 TGFBI HLA-A VIM VCP HLA-E ITGB2 ARF1 CAPN1 IL2RB CD209 IRF8 IRAK4 STAT3 LMNB1 GNB2 BTK CSF1R ARPC1B VCAM1 IKBKG CDKN1B RPS19 LYN NFKB2 CYBB IFNAR2 CTSD RAC2

Column: PRO-34-e70317-s008.xlsx-S6_-_PTMVar_-_Grb2-PROTEIN
Genes (38): HLA-A MYD88 HMGB1 ARF1 IKBKG IFNAR2 CTSD LYN STAT1 ADAR ARPC1B IRF8 ICAM2 ITGB2 IRAK4 VCAM1 VCP TUBA1A CD209 SHC1 RPL35A CSF1R PRKCD CYBB TTYH2 CAMKK2 IL2RB GIT2 STAT3 RHOA CDC42 RAC2 HLA-E MECP2 CTSC CAPN1 RPS19 PAFAH1B1
